Paper: PMC4918724
Gene lists read by software from the paper's tables and supplementary files (Rummagene). Names were converted to human gene symbols, whatever the organism studied; row order is not kept.

Column: peerj-04-2119-s005.docx-0-Gene_ID
Caption: SFTPB, CLDN10, DIO1 and MT1G (log2 fold change 3.1, 2.9, −2.2 and −2.5 respectively, **Table S4**)  407 significantly deregulated genes with respective log2 fold change and p value in PTC LNM-P versus PTC LNN  Click here for additional data file
Genes (396): INHBA, ALOX5, SOX3, CRLF1, CXCL5, DHRS9, C1orf116, SDR16C5, CACNG4, CCL17, ITGB8, DSC3, GRM4, SNAP25, KRT19, SLC6A20, FUT3, CLCNKA, SFTPC, MYO1G, MIOX, CYSLTR2, VCAN, CST2, RETN, CAPSL, TIMP1, SPON1, IL33R, ICAM5, SLC34A2, ABCC8, KLK11, LRG1, CRLF2, B3GNT3, ADAMTS14, CA4, IRX6, DUSP5, CXCL17, MACC1, S100A4, SLCO4A1, KCNJ2, CATSPERZ, ICAM4, EVA1A, GLDC, CDSN, ATP2C2, TREM1, NWD1, GCK, COL11A1, PDLIM4, LAMB3, TUBB3, SLC27A6, CBLN1, KRT15, MARCO, PDZK1IP1, MT1H, COL10A1, DCN, TNFSF9, NAPSA, MYBPH, CSF2, SLC4A4, SLC18A3, PKNOX2, DCSTAMP, EPHB3, SLC14A2, KIF1A, PLXNC1, CLDN10, IVL, KRT6A, PLAU, ZCCHC12, ARHGEF38, LEMD1, TCN1, NECTIN4, RAG2, HLA-DQB2, TMEM92, RSPO4, PKHD1L1, KCNJ13, DPP4, VTCN1, CD1E, LY6G6C, CH25H, SLPI, CFH, SFN, LDLR, CLDN1, MISP, HMGA2, CDH16, FOXQ1, FRMD5, NGEF, GRHL3, SCNN1A, CLDN16, PYGM, TMEM184A, CRABP1, CARD11, CWH43, TACSTD2, RDH5, MET, GALNT5, SFRP2, PROS1, CD1C, SERPINA3, STAC, PLEKHD1, BRINP2, RTL4, GABRB2, CST6, MT1M, SYTL5, CCL22, ADIG, TRPC5, SLC5A8, CADM3, KCTD8, SACK1A, AHNAK2, FCHO1, SERTM1, TNFSF11, HPCAL4, EPHA10, MGAT3, APOA1, LIMS3, MRO, CCNA1, SERPINA1, VGLL1, S100B, CDH3, CCL18, IGFBPL1, CYP2S1, WNT10A, CXCL8, ADCY8, LRP1B, TRPM3, TMEM163, PRMT8, SPOCK2, SDK1, OTOS, FAM20A, TFCP2L1, TBX22, CLCNKB, PDE5A, FOXJ1, CCL20, ST6GALNAC5, EDN3, IGFN1, EHF, LRRTM1, CD177, SIGLEC6, LCN2, ARSJ, FN1, LPAR5, LAMP5, CD70, BEAN1, CARTPT, PRR15, ESPN, CD207, SYT1, NAT16, CST5, LIPH, KCNN4, CITED1, CTHRC1, BNC1, ARHGAP36, BEX1, C2CD4B, TMPRSS6, RXRG, MMP12, MMP16, RPS4Y1, XKRX, CXCL2, NELL2, HGD, COL1A1, KIF19, AREG, SPOCD1, MUC16, LGALS3, LUM, FABP4, SOX11, GAP43, BIRC7, KCNK16, CCL13, BMP8A, ENTREP2, BTBD17, FER1L6, FLRT1, HES2, HAS1, ACTBL2, XDH, FAP, ZMAT4, SIGLEC15, DTX4, TCEAL2, WNT4, TMEM100, CIB4, CDH22, IGDCC3, ROR1, EREG, CDH11, CD1A, MXRA8, FCER1A, ALDH1L1, CFB, GLDN, SFTPB, MMEL1, C7, MSI1, MCEMP1, MMP7, F5, GABRG1, PAX1, PODNL1, PLEKHA6, WSCD2, KCNQ3, HLA-G, COL7A1, MUC21, MPPED2, SCEL, ALDH1A3, IL1RAP, OGDHL, COL8A2, KLK6, SPX, S100A2, CD1B, CHI3L1, UNC5CL, CXCL14, KRT80, TRPV6, RUNX1, PNPLA5, SH2D6, DPP6, EBF4, ELF3, INAVA, PLA2G5, RASGRF1, MUC1, MEDAG, PHACTR3, SEMA3D, C2CD4A, CATSPER1, ELAPOR1, MT1F, DIO1, FAM167A, OR4D10, FXYD3, GATA5, ERBB3, CHIT1, ELFN2, PTPRE, CD36, TMPRSS11E, CPNE4, ICAM1, LRRC15, TNC, IGFBP6, HS6ST3, FAM178B, TM4SF4, DIRAS2, CEACAM6, STXBP5L, PSG8, SYT12, C19orf33, SPTBN2, KCNAB1, GRIK4, PRSS3, IGFL2, MICAL2, PPP1R1B, SELENOV, CAMK2N1, MAPK4, STMN2, ETNPPL, ZNF536, HOGA1, DMBX1, SFRP4, SOD3, KLK10, KRT17, TP63, SCARA3, LCN6, GJB3, PTGS2, LOX, PLAUR, PSG1, CYP1B1, PKP2, ALOX15B, SPINK5, TRIM29, KDM5D, CUX2, NFE2L3, S100A10, NMU, STRA6, CTSE, FGFBP1, MT1G, CNTFR, PRSS1, GABRB3, RNF183, SLC6A14, AGTR1, TFF3, RUNX2, CLDN2, MMP13, TINCR, NEB, LINGO2, PI15, KRT13, ADGRV1, KRT16, NALF2, GRIN2C, COL9A3, KLK7, TPO, ARSI, LGI3, ADGRF4, CREB5, COMP, TMPRSS4
